Gene lists read by software from the paper's tables and supplementary files (Rummagene). Names were converted to human gene symbols, whatever the organism studied; row order is not kept.

Genes (8): SELL, CD70, CD8A, IL7R, CD27, FAS, CD28, CD69
Column: 12979_2022_307_MOESM2_ESM.xlsx-S_Table_3-Supplementary_Table_3_Antibody_list_and_information_used_in_flow_cytometry_analysis
Caption: CD8+ T cells, we compared frequency and differentiation of CMV (pp65495–503, NLVPMVATV)- and IAV (M**1**)  Additional file 2: Supplementary Table 1. Demographics of study subjects used in the figures(experiments). Supplementary Table 2. GO pathways identified by GSEA analysis. Supplementary Table 3. Antibody list and information used in flowcytometry analysis

Paper: PMC9650803
